Gene lists read by software from the paper's tables and supplementary files (Rummagene). Names were converted to human gene symbols, whatever the organism studied; row order is not kept.

Genes (17): AKT1, EGFR, ESR1, GRK2, HSP90AA1, IL2, JUN, LCK, MAPK14, MAPK3, NFKB1, PRKCA, PRKCD, PRKCZ, RELA, STAT3, TP53
Column: metabolites-14-00001.nxml-Table_3-Gene_Symbol

Paper: PMC10820555
